Paper: PMC9138122
Gene lists read by software from the paper's tables and supplementary files (Rummagene). Names were converted to human gene symbols, whatever the organism studied; row order is not kept.

Column: animals-12-01256.nxml--Genes_lncRNA
Caption: Eight differentially expressed genes (four mRNAs and four lncRNAs) were randomly selected for validation (**Table 1**)  Primer informationSCD1FASNFAM89AFGF2XR_003497816.1XR_001191758.3XR_003500147.1XR_003495255.1GAPDH
Genes (5): FAM89A, FASN, FGF2, GAPDH, SCD
